Paper: PMC7666708
Gene lists read by software from the paper's tables and supplementary files (Rummagene). Names were converted to human gene symbols, whatever the organism studied; row order is not kept.

Column: BMRI2020-1817094.nxml--Symbol
Caption: because they belonged to the top 20 genes ranked by DC, BC, and CC (**Table 2**)  The top 20 genes ranked by topological featuresCCDC85AACAT2PLK1TLR1TAGAPARHGAP27CCL5MNDAGRAP2TBC1D10CDPEP2NKG7KIF11ITPR3SELLGPSM2MAP3K14CST7BUB1ENPP3
Genes (20): CDCA5, MELK, NDC80, KIF15, CCL5, AURKB, KIF11, GTSE1, SELL, RASAL3, POLQ, CST7, BUB1, KIF4A, KIF20A, MNDA, TAGAP, TLR1, NKG7, PLK1

Column: BMRI2020-1817094.nxml--Symbol_1
Genes (20): MAP3K14, TMEM35A, CD300LF, RASAL3, SELL, IDH1, SELPLG, MNDA, NKG7, TAGAP, OSM, CCDC85A, AOX1, CST7, MBOAT1, TLR1, CCL5, TBC1D10C, ACAT2, PLK1

Column: BMRI2020-1817094.nxml--Symbol_2
Genes (20): ITPR3, GPSM2, DPEP2, ENPP3, TLR1, CCL5, MAP3K14, CST7, TBC1D10C, SELL, ARHGAP27, TAGAP, CCDC85A, KIF11, PLK1, BUB1, GRAP2, MNDA, ACAT2, NKG7
